Gene lists read by software from the paper's tables and supplementary files (Rummagene). Names were converted to human gene symbols, whatever the organism studied; row order is not kept.

Genes (18): DEFB1 IFNG IL12A IL12B IL17A IL17C IL17F IL19 IL1A IL20 IL22 IL23A IL36A NFKB1 S100A7 S100A7A S100A8 S100A9
Column: main.nxml--Class
Caption: were confirmed as true eQTLs in at least one out of four public databases (**Table 3**)  Data of eQTLs in four open databases. Confirmed true eQTLs (predicted by SNPClinic v.1.0) are shown in bold numbers(m-valuea)CAMPTH1IL17CNHEKIL17RAMONOCYTES-CD14+S100A7HAEpiCTNFrs1800629

Genes (19): CAMP GSC HESX1 IL17C JUND MAX MIXL1 MNT PAX4 PRRX1 RUNX2 S100A7 SP8 SREBF2 TBXT TCF4 TFCP2 TNF ZBTB7C
Column: main.nxml--Gene

Genes (6): CAMP IL17C IL1A S100A7 TBXT TNF
Column: main.nxml--GENE

Paper: PMC8060581
